Paper: PMC11487173
Gene lists read by software from the paper's tables and supplementary files (Rummagene). Names were converted to human gene symbols, whatever the organism studied; row order is not kept.

Column: 41467_2024_53477_MOESM1_ESM.pdf-4-MFG
Genes (6): C6orf15, CRYGD, IFNG, PRB1, PRSS3, SGPL1
